Paper: PMC11002942
Gene lists read by software from the paper's tables and supplementary files (Rummagene). Names were converted to human gene symbols, whatever the organism studied; row order is not kept.

Column: pr3c00833_si_001.pdf-0-SLC2A1
Genes (39): SEPTIN9 RPS6 RPL12 PABPC5 RPL19 HNRNPM RPSA RPL13 VCP H1-5 G3BP1 NPM1 PTBP3 XRCC6 CDCP1 SND1 SLC3A2 PA2G4 RPL6 RPL18 ENO3 EIF5B CORO1C ANXA6 CTNNA3 MAP4 ITGA6 SFPQ ITGB4 ICAM1 RPS13 MCAM AHNAK2 RPL4 HSPD1 RPL5 XRCC5 RPS8 ATP4A

Column: pr3c00833_si_003.xlsx-SILAC-Gene_name
Genes (137): EZR HSPA2 MDH2 RPL8 IGF2BP1 HNRNPD PLEC SLC3A2 RSL1D1 HNRNPM BZW1 PRKCSH CAPN1 HNRNPA2B1 TUBB8 GSTP1 SFPQ ANXA11 H1-5 TMPO NONO CANX TUBA1C GCN1 EEF2 ITGA6 RPS2 PKP3 RPS13 DDX17 RPL19 HSPD1 TGM2 SLC2A1 SLC1A5 EFTUD2 RPL32 AHCY RPL31 IQGAP1 RPL27A RPL6 RPS3A CCT3 SYNCRIP DPEP1 BSG GOT2 NOP2 RCC2 YBX1 RRP1B TKT RPL4 NPM1 TPI1 RPS8 RPL11 CDCP1 RPS14 ACADVL TUBA4A H4C1 GANAB RPL13 MCAM MACROH2A1 RPL23A VCP TUBB MTHFD1 DHX9 PRDX2 ICAM1 SRSF3 HSPA8 LGALS3BP PAICS SND1 VAT1 HNRNPAB G3BP1 FARSB ALDOA PDHA1 RPL23 MAP4 RPS25 PRDX1 RPSA RPL9 UBAP2L XRCC6 RPL7 ABCE1 SUPT16H CORO1C PDIA3 FLNA LDHB HNRNPU RAN EIF5B HNRNPR ITGB4 RPS20 EIF2S1 CDH1 RPS6 RPL5 RPL12 NOP56 RPL7A SSRP1 XRCC5 EEF1G RPS3 AARS1 HSPA5 HSPA4 CCT8 PCBP1 RPL30 ANXA6 DDX5 ATP5F1A NQO1 RPL18 NOP58 PFN1 RPS16 TALDO1 RPL27 CCT4 HNRNPK STIP1 PA2G4

Column: pr3c00833_si_003.xlsx-ALL-Gene_name
Genes (798): ATP5F1A U2AF1 ICAM1 PGRMC1 TPI1 RPL4 FAU IVL SEC22B S100A14 TUBB3 RBM28 RPS3A PRDX1 GOT1 SNX5 NUP98 HPRT1 F11R PDHB VWF BAHCC1 RPS19 ANXA1 ALDOC PKP3 GDI2 TLN1 SERPINB1 DLAT HNRNPH1 CDCP1 FKBP3 LGALS3 RPS5 CYB5B SLC25A3 VAT1 KCNH4 CSE1L PDCD6IP DEK IMPDH2 LAMTOR1 PGD CIRBP ACADVL GOT2 RPL36 CDKN2AIP DYNC1LI2 RRS1 RALA PSMA4 LAMP2 RPL24 TCOF1 HNRNPAB COPB1 TMED9 ETFB HYOU1 A2ML1 LMNB1 ACTN2 YBX1 HNRNPH3 TRA2B HNRNPA3 PKP2 TALDO1 POF1B ABCE1 RPS18 SAA1 ITGA6 CPSF6 EIF4A3 FUBP3 EPRS1 ASPRV1 MRTO4 ASAH1 MCAM PRRC2B PSMD7 PSMC2 NEMF DIS3 PDIA6 RPL10A KLC1 PRP4K NOP58 RBM3 IDH1 NOLC1 ERH CARS1 SLC7A5 CDH1 ADD1 MACROH2A2 GBA1 ALYREF ZG16B EZR UPF1 EIF2AK2 ASPH PABPC4 GNB1 UBA1 YWHAB HNRNPH2 MCCC2 LARP4B ITGAV NOP2 RPL17 RPL32 KRR1 CDSN CCT5 HNRNPUL1 S100A9 NPM1 RPL27 CLRN3 NSUN2 SERPINB7 RPL8 PHGDH RPL11 H1-5 MYH10 CORO1B LASP1 LGALS3BP PDHX IGF2BP1 HADHA CASK STAU1 PSMC6 TXLNA PDIA4 MECP2 SSB FTSJ3 SRP68 AIMP2 SF3B1 GLRX RPS25 TUBB8 TFAM CMAS SPTBN1 PRKRA TPX2 ANXA11 CCT3 SMC1A GM2A PHB2 PCNA TRIM28 ALDOA ACAT1 LSG1 RPL14 SFPQ ITGB6 PSMD3 RPL18A VDAC2 PRDX6 SRSF1 EIF2S2 PSMC5 DDB1 PLIN3 SNW1 HNRNPD RPN1 USP39 SRRM2 PLP2 IPO7 MACROH2A1 SEC24C FLOT2 NGFR ZNF207 TGM2 CBX5 EIF3D SLC3A2 HSPE1 CAT PRRC2C NHP2 PODXL PNN RPS17 TMED5 TUBB FBL DECR1 ECH1 RPL38 RTCB DDX5 NOP56 ATXN2L SNU13 SRP14 RPL23A GPRC5A NQO1 SAFB SF3A1 DCTN1 LAMA3 EIF3H SSBP1 PSMA1 FH EIF3J PSMD11 ERP44 CD63 TUBA4A GART KHSRP HNRNPA2B1 PUF60 PSMA3 SF3B3 NONO SPRR1B CALML5 HACD3 FKBP4 MCM2 CD44 HSPD1 H1-0 ANXA4 APMAP ZNF326 SUPT16H PYGB RPS6 BPIFA1 APOB RPS24 USP5 CCAR2 NDUFAF5 HP PAFAH1B1 MYH14 CTNNB1 UBAP2L BUD13 EIF5B APRT RPS13 EDC4 XPC AIFM1 YWHAE GSTO1 ADAR CASP14 VCL FUBP1 VCP RPLP2 VAC14 MAP4 IGF2BP3 COPA ARPC1B KRI1 TARS1 BTF3 LDHB ITGB1 RPS16 CTSD YWHAH BPIFB1 PSMA6 TIMM44 EEF1D SMC2 PURA AZGP1 BUB3 SUB1 MTREX EIF2A NOL7 NMT1 RPL22 HNRNPUL2 GSR S100A16 RAD21 ATIC GIGYF2 SFN PLS1 EIF2S1 FARSB RPL29 TCP1 GPI JCHAIN PSMD13 CHLSN CORO1C PRDX2 RALY RPS3 GAR1 PIGR ITGA3 RPS8 SRSF5 GSS GGH MVP PRKDC WARS1 PFDN2 DLD DHX15 LTF NARS1 ARCN1 ATP1B3 RPL35 CCT2 OLA1 TPP1 PWP1 ARPC4 RSL1D1 APOA1 MYADM HSPA4 XRN2 HNRNPU TCERG1 SDC1 YARS1 RPS9 RCC2 MYBBP1A RASSF9 SRRT PSAT1 PPA1 SERPINH1 SCGB1D2 KHDRBS1 MYOF PRRC2A ACIN1 NCSTN KPNB1 NIFK SNX1 STRAP CCDC158 VPS35 TNC XPO1 HDLBP YWHAQ PA2G4 TPD52L2 LCP1 HSPA5 RPSA FEN1 RPS12 NCAM1 C11orf98 RARS1 ETFA ANXA3 HNRNPF VDAC1 S100A8 LIMA1 EBF2 ASS1 CNOT12 LRRC59 TRAP1 EIF6 SERPINB3 RPA1 RPL23 DSTN TMPO NSF LACRT FARSA IL1RN MYO1B LAMP1 PKP1 CPPED1 RPL12 IGF2R DDX18 KEAP1 SRP9 BCLAF1 NUCLEOLIN SART1 NPEPPS RPL6 KPRP PTGFRN IPO5 AIMP1 SCARB2 CDK1 CCT7 HNRNPA0 ABCF2 RPL18 NAP1L1 EBNA1BP2 GCN1 RBM42 HNRNPR AARS1 DMBT1 EIF5 G3BP2 BSG PCYOX1 GNL3 CLIC1 HADHB SF3A3 SRP72 RRP1B RPL35A PTMA DDX6 BZW1 P4HB PEBP1 SNRPE LMNB2 KARS1 ACTR2 M6PR APOD WASF2 SERPINB12 PRPF8 SAFB2 PDHA1 MYO1D PRPF40A SRSF7 PRPF6 DSC1 ATP5F1B CS EPS8L3 CALML3 FLNA PHB1 H1-10 CCT8 EIF3G LCK EEF1A2 KTN1 EEF1E1 PDCD6 RUVBL2 SPTAN1 MTDH SLC39A14 TREX2 SEC31A RO60 C2CD4A DDX1 ANO1 SMC4 ANXA5 RPL21 RPL7 DNTTIP2 MIF ARG1 DARS1 C3 RPL27A MDH1 EPCAM ANXA6 RPL7A SPRR1A TFRC XRCC5 GGCT GNA13 RPS2 SLC16A1 IL36G DKC1 PLS3 ATP1B1 IMMT TKT SBSN MDH2 RAB7A RPL31 CALR SLC16A3 SLC44A1 GTF2I MATR3 MKI67 SBDS ACTR3 PPIB ADAM10 DPEP1 FSCN1 CALM1 GSTP1 RPS15A ALDH18A1 DDOST SRSF9 DHX9 CRABP2 DBN1 NUMA1 TGM3 PRDX3 S100A11 OGDH IQGAP1 BCAM ARFGAP1 GLUL SLTM LYZ SCFD1 APEX1 ARHGDIA SCGB2A1 NUFIP2 RPL19 GANAB MAP7D2 RACGAP1 CAPZB EEF1B2 HNRNPL EPB41L2 C1QBP PDIA3 CTNND1 RPL5 LGALS1 A2M H4C1 THRAP3 DYNC1H1 NCBP1 BANF1 C2CD5 SYNCRIP SRP54 TF MDC1 DDX23 STON2 CAPRIN1 ECI2 DLST RPS14 CCT4 HNRNPDL DSP G3BP1 TMEM33 DDX17 SNRPA1 RTRAF SLC38A2 COPB2 LAD1 UBA2 PDAP1 SLC1A5 ERC1 LARS1 HSD17B10 TACSTD2 LCN2 SCAMP4 MAP7 SLC5A3 TXN EIF3L RRP1 LGALS7 S100A4 U2SURP UBTF HDGF THOC2 SND1 BAZ1A PRPF19 U2AF2 SLC38A1 PLEC MISP PPP1CB HSPA8 HSPA2 H1-3 HNRNPK IGLL5 SSRP1 NIBAN2 HSPA9 EEF2 EWSR1 RAE1 SRSF3 RNPS1 CKAP5 ILF2 CHMP4B RUVBL1 LONP1 RECQL IARS1 PARK7 RPL28 ELAVL1 HP1BP3 EIF4H ZC3H15 CAPN1 DSG2 RACK1 GTPBP4 TGM1 PSMC1 PCBP1 DSG1 SYPL1 XRCC6 SMG1 MCM4 PAICS FASN RBM39 PPL EIF3F FAM120A GRWD1 G6PD ARHGEF2 TMSB4X EFTUD2 RPS11 TUFM PARP1 CD9 EIF4B STIP1 KATNAL2 CSTA KRT6B SF3B4 ABCF1 ESYT1 KPNA2 PSPC1 API5 RPL15 GOLT1B SERBP1 AKR1A1 VARS1 RNF145 SRRM1 SLC2A1 PLXNB2 MUC5B ANXA7 MSH2 EEF1G EIF4G2 EHD4 KIF23 RPS20 BLMH DAD1 KLK6 RANGAP1 CANX SF3B2 RPS28 PFN1 GNAS HSPB1 LETM1 RPL13 LTA4H EIF3B LRRC47 FOLR1 LAMC2 SNX2 EML4 DDX27 NACA EIF3A SCAF11 IQGAP2 LYAR GNAI3 TRIM25 SNRPD2 MPHOSPH10 PRKCSH DCD FLOT1 SVIL PIP ACTR1A GNL2 GCC2 STOML2 LMNA RPL9 CD59 ITGB5 DNAJA1 HNRNPM PNPT1 YWHAG MTHFD1 TSLIG3B MCM3 FBLL1 SLCO1B1 MMP9 VIM DNAJC9 KIF2A AHCY RPN2 DYNC1I2 HKDC1 EIF3I RPS7 FKBP11 TPP2 RPL34 CDC5L HBB ITGB4 YWHAZ SERPINE1 RAN PTGES3 TUBA1C RBM27 RPL30 CENPB EIF3E LRPPRC RPS23
